Paper: PMC3929886
Source: Rummagene, which extracts columns of genes from supplementary tables. Genes are given as human symbols even where the study used another organism, and not in the table's order.

Column: bjc2013808x7.doc-0-Gene
Caption: Click here for additional data file
Genes (9): BMI1, BTG2, CETN3, CLU, KDM4A, KDM4B, KDM4D, UNG, XPC

Column: bjc2013808a.pdf-7-Unnamed_0
Genes (18): BCCIP, CDT1, CETN3, MAPRE1, MET, MRE11, MYD88, NEDD4, NFKBIA, PPP1CB, RAD51, RAD51AP1, RAD54L, SENP8, SUB1, UBE2W, UNG, XPC
